Gene lists read by software from the paper's tables and supplementary files (Rummagene). Names were converted to human gene symbols, whatever the organism studied; row order is not kept.

Genes (7): P2RX2 P2RX7 P2RX4 P2RX3 P2RX6 P2RX1 P2RX5
Column: ijms-26-09043.nxml-Table_1-P2X_Receptor; ijms-26-09043.nxml-Table_2-P2X_Receptor

Paper: PMC12470124
